Paper: PMC6532367
Source: Rummagene, which extracts columns of genes from supplementary tables. Genes are given as human symbols even where the study used another organism, and not in the table's order.

Column: fnins-13-00506.nxml--Mutated_gene
Caption: in FTD: discoveries achieved in this field in the last years are reported in **Table 2**  NGS mediated identification of rare variants associated with FTDPSEN1, MAPT, APPSNCAVCPSORT1GRN, CSF1RAARS2TREM2, GRNTYROBPTBKBP1SQSTM1CCNF
Genes (8): AARS2, CCNF, SNCA, SORT1, SQSTM1, TBKBP1, TYROBP, VCP
